Paper: PMC2746262
Gene lists read by software from the paper's tables and supplementary files (Rummagene). Names were converted to human gene symbols, whatever the organism studied; row order is not kept.

Column: v1.xml-Table_3-Biomarker
Genes (5): CD14 CX3CR1 MPO CCR2 FCGR3B
